Gene lists read by software from the paper's tables and supplementary files (Rummagene). Names were converted to human gene symbols, whatever the organism studied; row order is not kept.

Genes (17): STX6, MR1, ACOX3, DNAI3, TMEM164, UBTF, PTK2, MLKL, EYA3, SIK3, CMIP, CDKN2B, DHRS4, INTS3, WTAP, ATP5ME, SCN11A
Column: pone.0089925.pdf-1-Unnamed_2

Genes (197): ICE1, TMEM164, TNFRSF14, INTS3, KPNA3, WBP2, CSNK1G3, BRSK1, SRSF3, MICB, TCEA1, GBP2, BCCIP, C1orf54, MRPL35, TMLHE, PDCD6, FAM120A, RTN1, ASCC3, CPQ, MATR3, MOB3A, MTDH, MLKL, EED, VSIR, NEDD8, CPEB3, MAP7D1, YME1L1, NINJ2, EIF3J, ANAPC1, YAE1, KRAS, ZNF451, NCBP2, MOB3C, SLC25A3, HSPD1, PCGF6, TAOK2, NCOA4, FLVCR2, TAF9, ZNF644, HLA-DMA, HIF1AN, CCNC, R3HDM1, IRF1, FASTKD2, LPCAT2, SUB1, REV3L, PRCP, PTK2, DNAJB6, RAB11FIP1, SCAF11, NENF, PPP2CB, STAT2, TLN1, PUM3, DDHD1, CREB3L2, DHRS9, CDKN2D, RANBP2, PIK3R1, C6orf47, TCP11L1, TNPO1, RNF19A, GRAMD2B, CMIP, WAS, ZNF624, STAT1, ITGA4, WDR83OS, USP34, EOGT, S100Z, ACOX3, G6PD, APOL6, SMAD7, BZW1, TPMT, ZNF669, ASCL2, IFNAR2, CARM1, LZTFL1, WDR43, ZNF124, ATOSA, WTAP, HPCAL1, MALT1, STX6, CLTB, SFXN1, MAN1A1, UBA2, SUMO4, EYA3, MR1, UBE2Q2, ACVR1, TSPYL2, NAGK, ETV6, PCMT1, SNX27, ENKD1, HLA-DMB, RNF181, LMO4, MRPL47, GOLT1B, PDE4D, MSRB2, PACSIN2, UAP1, RAB24, ARL4C, TXNIP, BCLAF1, TMEM268, SUMF1, NUCLEOLIN, EPB41L4A, ANKRD44, ST3GAL2, SEPTIN5, TRIM23, RSPH3, PPM1F, KIAA0319L, PPBP, ZNF254, ARSA, ZWILCH, AEBP2, PARP2, ZNF91, UBE2L6, DNAL4, NAE1, ATP5ME, CDKN2B, MEFV, USP16, DHRS4, BTBD1, DNAI3, RBBP7, GK, PCDHA1, GEMIN6, ASPHD2, HSP90AA1, SPIDR, P2RY13, ZNF516, AMY1B, MYL6, ZC3H15, TGIF1, DHRS4L2, CLK1, DGAT1, DNAJC2, CASP4, SPDL1, TMEM51, TIAL1, NPTN, ABCE1, UBTF, CDK6, TIPIN, ICE2, FDFT1, TRAFD1, PCF11, PTRHD1, REL, SIK3, ZNF679, MPZL2, COASY, G2E3
Column: pone.0089925.s007.docx-0-Symbol
Caption: We identified a 251-gene signature that accurately distinguishes mono and co-infected patients (Table 3, **Table S1**)  List of the 251 gene TB-signature identified using SVM-RFE. Genes are listed according to SVM rank.(DOCX)  Click here for additional data file

Paper: PMC3934945
